Gene lists read by software from the paper's tables and supplementary files (Rummagene). Names were converted to human gene symbols, whatever the organism studied; row order is not kept.

Genes (356): ABL2 ACAP1 ACOD1 ACSL1 ACSL4 ACSL5 ACVR1B ADAM17 ADAM8 ADAMTS4 ADAMTS5 ADAMTS9 ADGRE3 ADGRE5 ADGRF4 ADGRG3 ADORA2A AGAP2 AKR1D1 ALOX5AP ALPK2 ANKRD22 ARG1 ARG2 ARHGAP15 ARHGAP30 ARHGAP9 ARID3A ARL5B ATF3 ATP13A3 ATP8B4 AVIL B3GNT5 B4GALT5 BAIAP2L1 BATF3 BAZ1A BIN2 BIRC3 BMP2 C19orf38 C1QL2 C5AR2 CA12 CASS4 CCDC71L CCRL2 CD101 CD226 CD274 CD300LB CD37 CD53 CD84 CD93 CDCP1 CDHR3 CDKN1A CEMIP CERS4 CHIT1 CHST11 CIDEB CKB CLEC1B CLEC5A CLEC7A CNGA4 CNR2 CORO1A COXFA4L2 COXFA4L3 CPT1C CREB3L3 CREM CRLF3 CSF2RB CSF3 CSF3R CSRNP1 CTSC CTSL CYP4F3 CYRIA CYTH1 CYTIP DAPP1 DENND11 DENND3 DHRS9 DNAJA1 DOCK2 DOCK5 DRC1 DUSP1 DUSP2 DUSP5 EBI3 EGR1 EGR2 EGR3 ELL ELL2 EMB EREG ERRFI1 EVI2B F13A1 F3 FAM110C FERMT3 FFAR2 FGD3 FGR FHIP1B FOSB FOSL1 FYB1 G0S2 GALNT6 GAR1 GFOD1 GMFG GNAZ GP9 GPR68 GYG1 HAL HAVCR2 HBEGF HCK HCLS1 HK3 HOOK2 HSPH1 HTR7 IER3 IFIT2 IL11 IL18RAP IL1A IL1R2 IL1RAP IL22RA2 IL2RA IL4R IPMK IRF7 ISG20 ITGB7 JUNB KDM6B LAT2 LCP1 LCP2 LDHA LIF LIPG LMNB1 LTB4R LTF LY9 LYN MAFF MAP3K8 MAP3K9 MAPKAPK2 MARCKSL1 MARVELD2 MCTP2 MED12L MFSD2A MGAM MMD MMP25 MMP8 MOB3A MS4A8 MXD1 MYBPH MYL4 MYO10 NCF2 NETO2 NFAM1 NFE2 NFIL3 NFKB2 NFKBID NFKBIZ NLRP3 NOCT NOS2 NR4A1 NR4A2 NR4A3 NRG1 NT5DC2 ODC1 OSCAR OSM P2RX1 P2RY13 P2RY2 PADI4 PARVB PCED1B PCP2 PCP4L1 PDE4B PDSS1 PELI1 PGM2 PHACTR1 PIK3AP1 PIM1 PIM2 PIP4K2A PIP5K1B PIWIL2 PLAUR PLCB2 PLEK PLEKHO1 PLK3 PLXNB3 PNOC PNP PNPLA8 PPARD PPIF PPM1H PPP1R15A PPP1R3B PRDM1 PRKAR2B PRKCB PTAFR PTGES3L PTK2B PTPN1 PTPRC PTPRE RAB11FIP4 RAB3D RAB8B RAC2 RASGRP4 RBKS RBM38 RBM47 RBPMS2 RELB RELT RGS14 RGS16 RGS4 RHBDF2 RHOH RIPOR2 RND1 RNF121 RNF122 RNF149 ROGDI RP2 RUBCNL RUNX2 RUNX3 S1PR4 SACK1B SAMD9 SASH3 SDS SELL SEMA4A SEMA7A SEPTIN1 SERPINB1 SERPINB2 SGK1 SH3BGRL2 SH3BP2 SKAP2 SLAMF7 SLC16A3 SLC26A6 SLC2A5 SLC2A6 SLC6A9 SLC7A11 SLCO4A1 SLFN14 SMAP2 SMPDL3B SNAI1 SNTB1 SNX10 SOCS3 SORL1 SPHK1 SPI1 SPP1 SRGN SRXN1 STK17A STX11 STX3 STXBP2 SUSD1 TACC3 TBC1D10C TBC1D2 TCN1 TEC TGFA TGM1 THEMIS2 TICAM1 TLR2 TMEM154 TMEM156 TMEM40 TMEM71 TNFAIP3 TNFSF13B TNFSF14 TNFSF9 TNIP3 TRAF1 TRAF3IP3 TREML1 TREML2 TRH TRIB1 TRIB3 TRPC6 TRPM2 TUBA4A TYROBP UBN1 UGCG UNC13D UPP1 VASP VDR VEGFA VEGFC VGF VMP1 WAS WFS1 XCR1 XK ZC3H12A
Column: mbio.02316-25-s0001.xlsx-Up_genes_adj_P_val_0_05-S_scrofa_genes_Symbol

Genes (509): ABHD5 ABL2 ACAP1 ACOD1 ACSL1 ACSL4 ACSL5 ACVR1B ADAM17 ADAM8 ADAMTS4 ADAMTS5 ADAMTS9 ADGRE1 ADGRE2 ADGRE3 ADGRE5 ADGRF4 ADGRG3 ADORA2A AGAP2 AKR1D1 ALOX5AP ALPK2 ANKRD22 APOBR ARG1 ARG2 ARHGAP15 ARHGAP30 ARHGAP9 ARID3A ARL4C ARL5B ATF3 ATP13A3 ATP8B4 AVIL B3GNT5 B4GALT5 BAIAP2L1 BASP1 BATF3 BAZ1A BCL2A1 BIN2 BIRC2 BMP2 BMP8B C16orf54 C19orf38 C1QL2 C1orf162 C5AR1 C5AR2 CA12 CASP4 CASS4 CCDC71L CCL2 CCL20 CCL3 CCL5 CCR1 CCR2 CCRL2 CD101 CD14 CD226 CD274 CD300LB CD300LD CD300LF CD33 CD37 CD48 CD53 CD55 CD69 CD84 CD93 CDA CDCP1 CDHR3 CDKN1A CEACAM7 CEBPB CEMIP CERS4 CHI3L1 CHIT1 CHST11 CIDEB CKB CLEC1B CLEC2B CLEC4D CLEC4E CLEC5A CLEC7A CMTM5 CNGA4 CNR2 CORO1A COXFA4L2 COXFA4L3 CPT1C CREB3L3 CREM CRLF3 CSF2RA CSF2RB CSF3 CSF3R CSRNP1 CTSC CTSL CXCL14 CXCL6 CXCL8 CXCR2 CYP4F2 CYP4F3 CYRIA CYRIB CYTH1 CYTH4 CYTIP DAPP1 DENND11 DENND3 DGAT2 DHRS9 DIO3 DNAJA1 DNMT3L DOCK2 DOCK5 DOK2 DOK5 DRC1 DUSP1 DUSP2 DUSP5 EBI3 EDN1 EGR1 EGR2 EGR3 ELL ELL2 EMB EREG ERRFI1 EVI2B F13A1 F3 F5 FAM110C FCER1G FCN1 FCN2 FERMT3 FFAR2 FGD3 FGR FHIP1B FOS FOSB FOSL1 FST FTH1 FYB1 G0S2 GADD45A GALNT6 GAR1 GBP2 GFOD1 GIMAP1 GLRX GMFG GNAZ GNLY GP6 GP9 GPAT4 GPR68 GYG1 HAL HAVCR2 HBEGF HCAR3 HCK HCLS1 HCST HK2 HK3 HMOX1 HOOK2 HPR HPSE HSPA1A HSPA6 HSPH1 HTR7 ICAM1 IDO1 IER3 IER5 IFIT2 IFRD1 IGSF6 IL11 IL15RA IL18RAP IL1A IL1B IL1R2 IL1RAP IL22RA2 IL2RA IL2RB IL2RG IL4R IL6 INHBA IPMK IRF7 ISG20 ITGB2 ITGB3 ITGB7 JUNB KDM6B KLF5 LAT2 LCP1 LCP2 LDHA LIF LIPG LMNB1 LOC102724428 LOC128125814 LTB4R LTF LY6G6F LY9 LYN MAFF MAP3K8 MAP3K9 MAPKAPK2 MARCHF3 MARCKSL1 MARVELD2 MBP MCEMP1 MCTP2 MED12L MFSD2A MGAM MMD MMP12 MMP25 MMP3 MMP8 MMP9 MOB3A MPIG6B MS4A8 MT1X MXD1 MYBPH MYL4 MYL9 MYO10 NCF1 NCF2 NETO2 NFAM1 NFE2 NFIL3 NFKB1 NFKB2 NFKBIA NFKBID NFKBIZ NHERF1 NLRP3 NOCT NOD2 NOS2 NR4A1 NR4A2 NR4A3 NRG1 NT5DC2 ODC1 OLR1 OR2L13 OSCAR OSM P2RX1 P2RY13 P2RY2 PADI4 PARVB PCED1B PCP2 PCP4L1 PCSK2 PDE4B PDSS1 PDZK1IP1 PELI1 PET100 PGM2 PHACTR1 PIK3AP1 PIK3R5 PIM1 PIM2 PIP4K2A PIP5K1B PIWIL2 PLAU PLAUR PLCB2 PLEK PLEKHO1 PLK3 PLXNB3 PMAIP1 PMM2 PNOC PNP PNPLA8 PPARD PPBP PPIF PPM1H PPP1R15A PPP1R3B PRDM1 PRKAR2B PRKCB PTAFR PTGES PTGES3L PTGS2 PTK2B PTPN1 PTPRC PTPRE PYY RAB11FIP4 RAB3D RAB8B RABGEF1 RAC2 RAET1E RASGRP2 RASGRP4 RBKS RBM38 RBM47 RBPMS2 RELB RELT RETN RGS14 RGS16 RGS18 RGS2 RGS4 RHBDF2 RHOH RIPOR2 RNASE6 RND1 RNF121 RNF122 RNF149 ROGDI RP2 RUBCNL RUNX2 RUNX3 S100A12 S100A8 S100A9 S1PR4 SACK1B SAMD9 SAMSN1 SASH3 SDC4 SDS SELE SELL SELP SEMA4A SEMA7A SEPTIN1 SERPINB1 SERPINB2 SERPINE1 SGK1 SH3BGRL2 SH3BP2 SIRPB1 SKAP2 SLA SLAMF7 SLC11A1 SLC16A3 SLC26A6 SLC2A5 SLC2A6 SLC6A9 SLC7A11 SLCO4A1 SLFN14 SMAP2 SMPDL3B SNAI1 SNTB1 SNX10 SOCS3 SORL1 SPHK1 SPI1 SPN SPP1 SRGN SRXN1 SSH2 ST8SIA4 STEAP4 STK17A STK26 STX11 STX3 STXBP2 SUSD1 SYK SYNE1 TACC3 TAGAP TBC1D10C TBC1D2 TCN1 TEC TFRC TGFA TGM1 THBD THEMIS2 TICAM1 TIMP1 TLR2 TLR4 TMEM154 TMEM156 TMEM187 TMEM40 TMEM71 TNF TNFAIP3 TNFAIP6 TNFRSF10A TNFSF13B TNFSF14 TNFSF9 TNIP3 TPMT TRAF1 TRAF3IP3 TREM1 TREML1 TREML2 TRH TRIB1 TRIB3 TRPC6 TRPM2 TUBA4A TUBB1 TUBB3 TYROBP UBN1 UGCG UNC13D UPP1 VASP VDR VEGFA VEGFC VGF VMP1 WAS WFDC12 WFS1 XCR1 XK ZC3H12A ZFP36
Column: mbio.02316-25-s0001.xlsx-Up_genes_adj_P_val_0_05-H_sapiens_genes_ENSG

Genes (508): ABHD5 ABL2 ACAP1 ACOD1 ACSL1 ACSL4 ACSL5 ACVR1B ADAM17 ADAM8 ADAMTS4 ADAMTS5 ADAMTS9 ADGRE1 ADGRE2 ADGRE3 ADGRE5 ADGRF4 ADGRG3 ADORA2A AGAP2 AKR1D1 ALOX5AP ALPK2 ANKRD22 APOBR ARG1 ARG2 ARHGAP15 ARHGAP30 ARHGAP9 ARID3A ARL4C ARL5B ATF3 ATP13A3 ATP8B4 AVIL B3GNT5 B4GALT5 BAIAP2L1 BASP1 BATF3 BAZ1A BCL2A1 BIN2 BIRC2 BMP2 BMP8B C16orf54 C19orf38 C1QL2 C1orf162 C5AR1 C5AR2 CA12 CASP4 CASS4 CCDC71L CCL2 CCL20 CCL3 CCL5 CCR1 CCR2 CCRL2 CD101 CD14 CD226 CD274 CD300LB CD300LD CD300LF CD33 CD37 CD48 CD53 CD55 CD69 CD84 CD93 CDA CDCP1 CDHR3 CDKN1A CEACAM7 CEBPB CEMIP CERS4 CHI3L1 CHIT1 CHST11 CIDEB CKB CLEC1B CLEC2B CLEC4D CLEC4E CLEC5A CLEC7A CMTM5 CNGA4 CNR2 CORO1A COXFA4L2 COXFA4L3 CPT1C CREB3L3 CREM CRLF3 CSF2RA CSF2RB CSF3 CSF3R CSRNP1 CTSC CTSL CXCL14 CXCL6 CXCL8 CXCR2 CYP4F2 CYP4F3 CYRIA CYRIB CYTH1 CYTH4 CYTIP DAPP1 DENND11 DENND3 DGAT2 DHRS9 DIO3 DNAJA1 DNMT3L DOCK2 DOCK5 DOK2 DOK5 DRC1 DUSP1 DUSP2 DUSP5 EBI3 EDN1 EGR1 EGR2 EGR3 ELL ELL2 EMB EREG ERRFI1 EVI2B F13A1 F3 F5 FAM110C FCER1G FCN1 FCN2 FERMT3 FFAR2 FGD3 FGR FHIP1B FOS FOSB FOSL1 FST FTH1 FYB1 G0S2 GADD45A GALNT6 GAR1 GBP2 GFOD1 GIMAP1 GLRX GMFG GNAZ GNLY GP6 GP9 GPAT4 GPR68 GYG1 HAL HAVCR2 HBEGF HCAR3 HCK HCLS1 HCST HK2 HK3 HMOX1 HOOK2 HPR HPSE HSPA1A HSPA6 HSPH1 HTR7 ICAM1 IDO1 IER3 IER5 IFIT2 IFRD1 IGSF6 IL11 IL15RA IL18RAP IL1A IL1B IL1R2 IL1RAP IL22RA2 IL2RA IL2RB IL2RG IL4R IL6 INHBA IPMK IRF7 ISG20 ITGB2 ITGB3 ITGB7 JUNB KDM6B KLF5 LAT2 LCP1 LCP2 LDHA LIF LIPG LMNB1 LTB4R LTF LY6G6F LY9 LYN MAFF MAP3K8 MAP3K9 MAPKAPK2 MARCHF3 MARCKSL1 MARVELD2 MBP MCEMP1 MCTP2 MED12L MFSD2A MGAM MMD MMP12 MMP25 MMP3 MMP8 MMP9 MOB3A MPIG6B MS4A8 MT1X MXD1 MYBPH MYL4 MYL9 MYO10 NCF1 NCF2 NETO2 NFAM1 NFE2 NFIL3 NFKB1 NFKB2 NFKBIA NFKBID NFKBIZ NHERF1 NLRP3 NOCT NOD2 NOS2 NR4A1 NR4A2 NR4A3 NRG1 NT5DC2 ODC1 OLR1 OR2L13 OSCAR OSM P2RX1 P2RY13 P2RY2 PADI4 PARVB PCED1B PCP2 PCP4L1 PCSK2 PDE4B PDSS1 PDZK1IP1 PELI1 PET100 PGM2 PHACTR1 PIK3AP1 PIK3R5 PIM1 PIM2 PIP4K2A PIP5K1B PIWIL2 PLAU PLAUR PLCB2 PLEK PLEKHO1 PLK3 PLXNB3 PMAIP1 PMM2 PNOC PNP PNPLA8 PPARD PPBP PPIF PPM1H PPP1R15A PPP1R3B PRDM1 PRKAR2B PRKCB PTAFR PTGES PTGES3L PTGS2 PTK2B PTPN1 PTPRC PTPRE PYY RAB11FIP4 RAB3D RAB8B RABGEF1 RAC2 RAET1E RASGRP2 RASGRP4 RBKS RBM38 RBM47 RBPMS2 RELB RELT RETN RGS14 RGS16 RGS18 RGS2 RGS4 RHBDF2 RHOH RIPOR2 RNASE6 RND1 RNF121 RNF122 RNF149 ROGDI RP2 RUBCNL RUNX2 RUNX3 S100A12 S100A8 S100A9 S1PR4 SACK1B SAMD9 SAMSN1 SASH3 SDC4 SDS SELE SELL SELP SEMA4A SEMA7A SEPTIN1 SERPINB1 SERPINB2 SERPINE1 SGK1 SH3BGRL2 SH3BP2 SIRPB1 SKAP2 SLA SLAMF7 SLC11A1 SLC16A3 SLC26A6 SLC2A5 SLC2A6 SLC6A9 SLC7A11 SLCO4A1 SLFN14 SMAP2 SMPDL3B SNAI1 SNTB1 SNX10 SOCS3 SOD2 SORL1 SPHK1 SPI1 SPN SPP1 SRGN SRXN1 SSH2 ST8SIA4 STEAP4 STK17A STK26 STX11 STX3 STXBP2 SUSD1 SYK SYNE1 TACC3 TAGAP TBC1D10C TBC1D2 TCN1 TEC TFRC TGFA TGM1 THBD THEMIS2 TICAM1 TIMP1 TLR2 TLR4 TMEM154 TMEM156 TMEM187 TMEM40 TMEM71 TNF TNFAIP3 TNFAIP6 TNFRSF10A TNFSF13B TNFSF14 TNFSF9 TNIP3 TPMT TRAF1 TRAF3IP3 TREM1 TREML1 TREML2 TRH TRIB1 TRIB3 TRPC6 TRPM2 TUBA4A TUBB1 TUBB3 TYROBP UBN1 UGCG UNC13D UPP1 VASP VDR VEGFA VEGFC VGF VMP1 WAS WFDC12 WFS1 XCR1 XK ZC3H12A ZFP36
Column: mbio.02316-25-s0001.xlsx-Up_genes_adj_P_val_0_05-H_sapiens_genes_Symbol

Genes (44): ADAMTS8 ADAMTSL5 ARL11 ARL4D BEAN1 CD34 CDC42BPG CDHR1 CHD5 CILP2 CLEC3B COL14A1 COL2A1 COL8A2 CRY2 DBP DLGAP1 EMILIN3 ESYT3 FAM180B GABRA1 GRIK3 IGSF10 ITIH5 KCNMB4 KIAA0040 LRIG3 MATN4 MEGF6 MPP2 MSS51 PELI3 PLD4 RIMS1 RTN4RL1 SIGLEC1 SPNS2 SPOCK1 TMEM204 TMEM9 TNXB TRPM3 TSPOAP1 USHBP1
Column: mbio.02316-25-s0001.xlsx-Down_genes_adj_P_val_0_05-S_scrofa_genes_Symbol

Genes (50): ADAMTS8 ADAMTSL5 ANGPTL7 ARL11 ARL4D BEAN1 CD34 CDC42BPG CDHR1 CHD5 CILP2 CLEC3B COL14A1 COL2A1 COL8A2 CRY2 DBP DLGAP1 EMILIN3 ESYT3 FAM180B GABRA1 GDF5 GRIK3 IGSF10 ITIH5 KCNMB4 KIAA0040 LRIG3 MATN4 MEGF6 MPP2 MSS51 PELI3 PI16 PLD4 RIMS1 RTN4RL1 SCARA5 SIGLEC1 SPNS2 SPOCK1 SULT1C3 TMEM204 TMEM9 TNXB TRPM3 TSPOAP1 USHBP1 ZBED3
Column: mbio.02316-25-s0001.xlsx-Down_genes_adj_P_val_0_05-H_sapiens_genes_ENSG; mbio.02316-25-s0001.xlsx-Down_genes_adj_P_val_0_05-H_sapiens_genes_Symbol

Genes (28): ACTA2 ACTB CCL2 CCL20 CCL3 CCL5 CDH5 COL14A1 COL2A1 COL8A2 CXCL14 CXCL6 CXCL8 F3 HPRT1 ICAM1 IL1B IL6 MMP12 MMP3 MMP8 MMP9 PECAM1 S100A12 S100A8 S100A9 VIM VWF
Column: mbio.02316-25-s0004.docx-2-Primers_used_in_pig_samples

Paper: PMC12691691
